Source: Rummagene, which extracts columns of genes from supplementary tables. Genes are given as human symbols even where the study used another organism, and not in the table's order.

Genes (1184): WEE1, IQSEC1, DHFR2, BAG3, NEUROD1, PPP1R15A, ATP6V0E2, SERPINA1, SCAP, COL6A3, IER3IP1, MGRN1, CLK2, KLF16, HS6ST2, S100A1, KCNJ6, COX20, OTULIN, ENY2, MYH14, TAS2R30, CNP, GADD45A, KDM3A, KCTD13, AFAP1L1, UCHL1, LZTFL1, ANAPC4, MED31, ATP6V1F, EVI5L, F2RL1, SIRT6, FN3K, SLC1A2, HIC1, PCIF1, C20orf96, LRSAM1, CFAP20, ZC3H12A, ARHGEF1, ZFR2, MAPK8IP3, HLA-DPB1, MIIP, GTPBP2, LOXL2, TRAF7, UBE2M, SELENOK, LMNB2, ETFRF1, EFR3B, TENT5A, CHMP6, ANO8, ELMO3, ZNF787, SULT1A1, EFCC1, CPA1, VGLL3, RNF31, CDHR1, IFT27, MVP, RPP25, PPP1R15B, COPS2, GYG1, PKHD1, CAPN15, TIPARP, LRP3, GJB3, EPB41L1, DENND1B, CFAP46, AQP12B, MALT1, SMARCE1, EBF4, NKX2-2, WDR47, PTCH2, SEPTIN7, SIK1, DUSP5, SHC4, TIGD5, UNC13A, SETDB1, CIT, HNF1A, DBP, PTPRN, ADGRG6, ETHE1, PRPF40B, STAM, DUSP15, APMAP, SYNCRIP, GARIN4, MGAT3, H2BC12, TMEM175, DHX30, GDF9, LGSN, TP53I11, OTUD4, ABCB8, BHLHE41, ZNF57, SLC6A17, PLCG1, SHKBP1, HDAC10, MAP3K11, LYVE1, KDM8, C21orf91, SARDH, SERTM1, JAG1, CDAN1, NCKIPSD, GLMP, PTK7, G6PD, HERPUD1, DIPK1B, EVL, IRF2BPL, TTN, PTGER4, NFATC1, BACH1, LRRC8E, ZNF629, CFAP157, FER, PRKD3, BCAM, PIGA, MRI1, MOSPD3, TMEM160, TLE2, TMEM134, CACNA1B, KCNQ3, FBRSL1, NCOR2, INAVA, DCTN3, TRPM4, SREBF2, CD5, PACSIN2, NFXL1, MCL1, SBNO2, DCXR, CCDC183, CXCR4, PIAS4, TSEN54, LSMEM1, UNC5B, TRAF6, FRMD6, CTRB2, GPAT3, COL1A1, FBRS, BEX4, FGD1, FBLN1, ADAMTS16, PRRT2, PPP2CA, RNF19A, LCN12, LFNG, MAPT, RANBP6, SGSM3, LARP7, KRR1, PSD, H3-3B, TTC7B, USP38, HAVCR2, KCNK3, SNRPF, TUBB2B, PEX14, MORC3, SHANK3, DGAT1, MLXIP, ARL4C, ACAP1, TSPAN12, SPATA31H1, KMT2D, KLF10, FLII, RBM47, RLF, MC1R, WSCD1, ZNF165, CLK1, GLIPR1, TES, SCG2, TEX14, ZNF512B, MAPK12, ATAD3A, KCNE4, TRA2B, DLGAP3, SPTB, TYW3, E4F1, UCN3, MUC2, LMTK3, ZNF282, TMED8, NHERF1, JUN, SURF6, DDIT3, TRIB3, ADM, PIK3R2, CSNK1G2, CCN1, ZNF419, KLHL21, OVOL1, DCAF13, RASSF8, EPS8L2, GRAMD1A, ENTREP3, RHOB, ACAD8, PLA2G2C, CBARP, CAMK2B, ARFRP1, DPP7, BBLN, LUC7L3, PHLDB3, GRAMD4, SNRNP70, AGR2, GGA3, KCNH8, UNKL, FARSA, TUBB6, FBF1, KLF2, ARL4A, GBP1, CELA2B, THAP4, ABCA2, CALML4, PLPPR2, UPF1, APBA1, FOXK2, TUBB3, PCOLCE2, SLC25A10, TBL3, SEMA4B, ZNF625, FZD8, SPEG, NR4A2, PTPRE, RASA4B, SRSF3, ARFGAP2, RIPK2, TRAF2, MTERF4, HSF1, FAM209A, CSGALNACT2, SAPCD2, ENOX1, ATF3, USF1, RHOT2, UTP14C, CAMSAP2, TMC4, LMO3, PRPF3, SH3RF2, TRAPPC14, BCLAF1, TAOK2, ZFPM1, BTBD17, ASIC3, MDC1, SPRY2, PACSIN3, STARD8, IRF2BP1, SLC4A3, C1orf74, GCGR, MARK4, ACKR3, PRDM2, ZNF469, NFS1, HBP1, PRICKLE2, TICAM2, H2AJ, NELFB, TRIM7, NR1D2, PXDN, TMEM250, MVD, CYP4A11, SYNGAP1, TTYH3, CFAP210, PCBP3, MORN2, OSER1, ZMAT5, BRD4, AKAP8L, ALX4, BCAR1, YJU2B, SYT1, PES1, H1-2, RAPGEFL1, ZFYVE28, TSLIG3C, UBAP2L, BSN, CELA3A, LAMTOR2, SPRY4, HCN2, MAP1LC3B, TSEN34, SLC6A8, EAF1, ELK3, PLAUR, CDC34, DUS3L, MST1, CEP170B, MTSS2, P2RY11, DCN, AMY2A, PM20D1, KLF3, OLFM2, PGAP6, ZBED3, DPYSL4, ABCA7, HBEGF, DACH2, REPIN1, REEP4, FAM186B, AMY2B, SHISAL2B, B4GALNT3, IRX5, KLF6, ARFGAP1, SLC71A1, ZNF740, DPH1, GGT1, XAB2, MTA1, ODC1, CTBP1, SGCB, PGF, AUH, ARHGAP39, WWTR1, SHC2, KBTBD8, RGS2, SMTN, ZBTB1, INTS1, AMPD2, APOL3, PPP1R37, SMARCA4, LAMA2, NICOL1, DNAAF1, C19orf33, CPA2, RPS27, VPS53, CORO7-PAM16, KLK1, GNMT, TANK, LNX1, BCL3, PCDH10, LIMS3, LDB1, CACNA1C, CELSR3, ARHGEF10L, DUS2, WDR18, ATXN2L, SEPTIN4, CYP3A4, DNM2, EIF2B5, RBM27, DKK3, TENT5B, CCKAR, ATF5, SLC17A4, UVSSA, TIPE3, RHPN1, KIT, SLC26A8, SECISBP2, ARHGAP33, EIF2AK3, DSCAML1, PTBP1, GADD45B, FBXL3, CTU1, DLGAP4, HS6ST3, PDE6B, C6, POLD1, PDGFRA, HMGB3, ADSS1, CIC, BTBD3, OAZ1, REXO4, ZSWIM8, B3GNT5, TCEA2, LARGE2, LAMA5, ABCC8, LRP2BP, SHTN1, UCHL3, FBN2, KIRREL3, LIMK1, LIG1, GUCY1A2, TMUB1, DIRAS1, HNRNPDL, POLG, ZBED6, WDR87, ZNF358, SYNC, MAP3K8, PALMD, STK11IP, SELENOO, CCDC9, OLR1, PMAIP1, SKP1, CYBRD1, STC2, SERPINB8, PLIN4, PNPLA8, ZNF865, FOSB, CCDC78, PLA2G1B, CRYBG1, ATP2A3, PHRF1, SETD1B, BOK, TSHR, TRMU, LRP1B, SMC4, BORCS6, PAIP2, TACC3, RNF187, ZCCHC2, H2AC11, AGPAT2, FLYWCH2, ADGRA1, ZBTB7B, IL23A, TLE3, PCDH9, LPCAT1, FBLN5, RILPL1, PPP1R14B, MROH1, GOLGA8R, BRSK2, GRN, KIF1A, SSC5D, NINL, SMUG1, MAST3, SERF1A, SCTR, NDNF, CELF3, ZNF579, PAQR3, TM4SF1, AKAIN1, CA2, HOMER3, MIB2, GDI1, SULT1A3, PRKAR2B, DUSP10, LRRC70, FADS3, EPHB6, SZT2, FMNL3, CHP2, GAK, ZNF300, TSNARE1, MED12, SFTPA2, ADAMTS7, CCDC85B, SCAF1, RNF123, KCNH2, COASY, MEGF8, CARM1, ZNF33B, CDK17, ALDOA, ATP4A, AKAP13, KIAA0930, CLCF1, PPP1R1B, AP1B1, DNAJA1, UBC, NDUFA3, TNFRSF10D, TMEM54, BCAS2, SOX18, LCA5, PPARA, PPP6R1, DNAJC25, ARHGAP12, SBF1, DUSP1, INSYN1, ZBTB17, MAP3K21, FEM1C, HCN4, BICRA, RASGEF1B, C7, CCDC141, MAD1L1, ZNF205, MNX1, NYAP2, MYH11, PRR12, ISLR, PTPN23, SNRPA1, RP1L1, EZH2, IL15, PNLIP, SHFL, HID1, CLK3, SDK2, IL17RA, CYP2D6, MXD4, TMEM94, PPL, IFRD1, ZBTB47, RAPGEF2, NPIPA3, CDK5RAP3, RTL8C, AXIN1, ADGRE5, BAALC, RBM10, A2M, CHCHD10, AP5Z1, HOMER1, OXLD1, PKN1, NPY1R, SLC20A1, DDX3X, RYR2, RELL2, NACC1, TRIB1, ANKRD10, MLF1, CSRNP1, MLST8, GPKOW, CBX6, EPS15L1, CCAR2, PTGER3, MROH6, DCAF15, IRS2, CCDC92, CRIP2, SST, CLPS, CD82, RPL11, KMT2B, MICALL2, MRPS18C, SFRP1, LRRC14, TMED5, GLE1, PLK2, YPEL5, RAMP3, HAGHL, SNTG2, RAD23A, RNF40, SYF2, OTUD5, KIF7, TGIF1, PPM1N, NTN1, MYLIP, BMERB1, PROSER2, FASN, COG1, CABIN1, SIRPB1, DUS1L, PEX5, MS4A4E, FBXL19, CLIP3, VEPH1, PANK4, CHKA, ICAM5, WNT11, ADI1, TRPM2, NDUFS5, CROCC, ANKRD24, RAB24, CEP15, CNGA3, HSP90B1, TNFRSF1A, AMD1, POLR3E, PLEKHF1, TMEM259, TMEM167A, MUC20, ERRFI1, ZNF497, NUP210, ADARB2, COX17, C9orf43, ABHD17A, TMEM72, TAF9B, HMG20B, LZTS1, PGAM5, AMDHD2, ZNF831, AKT1S1, MAP2K7, MGAT4B, GIT1, ARL5B, CAMSAP3, CIAO3, RASSF7, ARVCF, P2RX1, POLR3A, TOE1, SELENOP, SEZ6, KLHL15, FKBP15, NTRK2, ARHGAP29, STK17B, TTBK1, GLIS2, RBM38, PPP6R2, RAI1, DCUN1D1, C1orf52, ZNF598, ADGRL1, BARX2, EMC10, GREM2, GCSAM, CFD, MAP3K10, DCDC2B, PIK3R1, SHOC1, MUC12, CNTROB, IKZF5, ANXA1, CROCC2, FBXO2, ASB16, NDUFS7, BCL2L11, NR2F1, HRAS, EDN1, RAB11FIP3, FGFR2, COL4A1, C11orf96, ERBIN, F8, NIPAL1, KRT23, CREBZF, PCSK1N, C3orf52, PPY, FOS, KLF4, CNKSR2, COL6A2, MAN1A2, MOB4, ANKZF1, NFIC, XRCC1, SFI1, KRI1, ZNF48, ZBTB43, LMTK1, MAVS, IRF3, CHERP, FLOT1, HECTD3, FBXO33, KRT5, TBCD, NCAPH2, SLC4A2, SPTY2D1, ANTKMT, EGR3, FOXN2, EFNA3, FGFR1OP2, SCAMP4, SLC35D4, E2F4, MAST1, PTPRQ, NECTIN4, PHYKPL, H2BC4, NELFA, SAP18, RAB44, PROB1, SRRM3, DPEP1, CPB1, ZNF444, EGLN2, ELOC, ODF2, CHD5, ALOXE3, FBXL16, RHBDD3, UBE2D1, NAT14, FAM20C, SNTA1, EIF5, ZNF433, SCRT2, CDK5R2, LRRC20, ZGPAT, COL4A2, DVL3, C15orf62, HILPDA, ABHD5, CDC14A, SWSAP1, RCHY1, PIM1, COL18A1, SERTAD2, ETS2, ANGPTL3, BMP8A, CD38, ING3, VPS16, SERPINI2, STXBP1, MLXIPL, MED16, TSPAN4, DMPK, ZNF66, NSA2, CHST1, SREBF1, NR2F6, RRP7A, FMO5, TCP11X2, DDR1, YOD1, PPP1R3F, ASPNAT, LZTS3, RUNDC3A, RNF39, ZBTB4, SPATA12, SYMPK, LATS2, EGFL7, TOP1MT, BTG2, ACSM3, SYT16, SPSB2, MYT1, RBPJL, IL18BP, C18orf32, CHFR, RETSAT, FKBP5, MASTL, PPFIA3, NECTIN1, KDM4A, WRNIP1, STX1A, NLGN2, RP2, TMEM184B, PPAN, KDM4B, ERBB4, TLE5, INTS11, UBXN6, CTNNAL1, OGFR, CAMTA2, IL20RA, DIP2C, SPINK9, STAG2, STX10, TBC1D10B, SLC35D3, LRRK2, WFS1, ADGRG1, FBXW12, FKBP8, ZNF467, DAPL1, ENTPD7, F2RL3, BEND6, DAND5, RXRB, DACT2, FOXO6, SMAP2, NKX3-1, NYAP1, MSI1, SCARF1, UAP1L1, PTGR1, BEX1, DNAJB1, AMOTL2, ATN1, CENPT, SYNGR1, PFDN1, LRATD2, NCKAP5L, DNMBP, RGS4, CUEDC2, GPI, ZBTB10, FOXA1, TUBG2, SGSM2, KCNK16, ENDOV, HSPH1, LRCH4, IDUA, COL1A2, STARD3, FTL, KANK3, SYNE2, DDAH2, CLASRP, PRR4, TNFAIP3, POLR3D, LRRC10B, DBF4, SCG3, MUC3A, USP53, MTFR2, SLC5A12, TCOF1, MZT2A, SLX4, ARX, CADM4, PMP22, GTF3C2, SETX, COL13A1, ZNF384, ACAP3, DGKQ, ANGPTL1, EHMT1, TAF4B, POMT1, ZNG1A, KIFC2, SNAPC4, FHIP2B, ZSCAN18, TAB1, AKT1, LRRTM2, SUN2, TLL1, CACNA1H, ARAP1, CENPK, TFPI2, ATP13A1, AHNAK, FBXO32, CRY1, DAAM2, PTOV1, DPPA3, RESF1, IFI6, PLXNB2, MAPK8IP2, TECPR2, CHORDC1, SPCS2, MRC2, MAPK6, DAXX, C1GALT1, SERPINI1, CFL2, CDK9, SLC25A47, NFIL3, SLC25A1, ARAP2, PLEKHH3, FAM204A, TIMP1, DPF2, VN1R2, ARRDC3, NFATC2, PPP1R16A, RABGEF1, SECISBP2L, COX5B, IRAG2, OXTR, MARVELD3, PNLIPRP1, ZNF560, SETD1A, E2F7, RBM24, FRMD4B, CYP4X1, GLRA1, EPHB3, ZC3H11A, TNPO2, PRR36, ADAMTS5, ABI1, CNTD1, CCDC198, IGSF21, SOX13, ANKRD13B, RIPK4, ATXN7L3, D2HGDH, B4GALNT4, N4BP3, ARID3A, RBCK1, MRAP2, ACTN1, ZNF711, ESM1, DSEL, MAFF, PNP, PGC, NR2C2, NOCT, PLEKHG5, ATP6V1B1, FTCD, CYLD, TBC1D16, CACTIN, EPHA2, NPDC1, PPP1R35, SV2B, VEGFA, ADAMTS2, STAG1, TBPL1, EFNB2, MLLT1, COL9A2, INF2, RGL2, WDR72, LONP1, GIGYF1, HSP90AB1, CC2D1A, PRRC2A, AMDHD1, RND1, IGF2, DOCK6, DGKD, DLEC1, NR1D1, SPRYD3, SLIT2, CLMP, LGALSL, DMTN, FBXO3, PHF1, TNFRSF18, CEP131, SOX12, SPTBN4, TRIM25, SNRK, POLRMT, ITPR3, ANKS1A, COL5A1, UTRN, WRN, DYNLT3, TMEM79, LRWD1, MT2A, PMM1, HLA-DPA1, GAP43, CCDC80, RXFP3, LARP6, NCKAP5, NET1, LSM3
Column: ao4c10637_si_001.xlsx-Table_S1-Supplementary_Table_1_Transcripts_differentially_abundant_in_diabetic_vs_non-diabetic_islet_samples_Wald_p_0_05

Genes (1186): CCAR2, UNC5B, SLC6A17, TRMU, TRIM25, SNTA1, C1orf74, TMUB1, NTN1, SCAP, RGL2, PRPF40B, LSM3, RAB11FIP3, PKHD1, WDR72, CXCR4, INSYN1, ADARB2, LIMS3, CFAP20, HS6ST2, BACH1, TAB1, AGPAT2, ISLR, ABHD5, PPP1R16A, BARX2, FKBP5, ARL4A, RAD23A, C15orf62, TNFAIP3, MT2A, RILPL1, ANTKMT, CTNNAL1, CHMP6, MAVS, DUSP5, ZNF467, NDUFS7, ANO8, PLEKHH3, TMED8, KIT, TRAF6, KLK1, CALML4, BTBD17, ZFYVE28, CELA3A, IGF2, DCN, ERRFI1, MVD, PCIF1, GTF3C2, ARHGAP29, ZNF579, BAALC, PES1, ANAPC4, SEZ6, VN1R2, PIGA, TACC3, BRSK2, LDB1, NSA2, MEGF8, KCTD13, FMNL3, ZNF740, ZBTB17, RTL8C, FOS, SYT16, LRP1B, AHNAK, ZNF48, SREBF1, AMOTL2, GBP1, MAPK8IP3, SGCB, TRPM2, FOXA1, C7, B4GALNT3, CYBRD1, PPL, NELFA, KCNJ6, SPINK9, RHPN1, FBXO2, SLC17A4, PXDN, CDAN1, OXTR, PTGER4, IRS2, UTP14C, MVP, DVL3, EFNA3, TAS2R30, EGLN2, SURF6, DCUN1D1, SPTY2D1, ZCCHC2, DSCAML1, SLX4, COX20, GGT1, RASSF7, CNTD1, TUBB2B, MST1, EFNB2, RYR2, SSC5D, ANKRD13B, KIF1A, C21orf91, BSN, RETSAT, D2HGDH, ITPR3, MRPS18C, RASGEF1B, ANKRD10, CHD5, MOB4, BEX4, SHOC1, INF2, EFCC1, OLFM2, UBAP2L, CTU1, DPH1, CYP4A11, PNLIPRP1, DMPK, TM4SF1, MAST1, ZSWIM8, TBCD, LMO3, ABI1, FBN2, FAM209A, DUS1L, LIMK1, VPS16, LRRC10B, CCKAR, E2F4, PGC, ACAP1, NFATC2, SNRK, ZNF419, DACT2, PLCG1, PTGER3, HMGB3, NIPAL1, TMEM167A, ZNF560, SMAP2, CD82, RND1, SNRNP70, SPTBN4, UBE2M, HAGHL, RANBP6, HSP90B1, TCP11X2, NACC1, ARHGEF10L, MYT1, GADD45A, SHC4, YJU2B, SEMA4B, TLE2, MTA1, DDX3X, LAMA2, ENY2, INAVA, CRYBG1, H2BC4, FKBP8, AMD1, ZMAT5, BOK, TSNARE1, RASSF8, NFS1, NCKAP5L, MRC2, HERPUD1, WWTR1, SEPTIN7, ZNF865, TGIF1, ZBTB1, PCOLCE2, NR1D2, DNAAF1, FAM204A, RBCK1, FOXO6, ANKS1A, DDAH2, LRATD2, LONP1, LRRC8E, CCDC80, IL15, H2BC12, GIT1, CA2, MZT2A, PTOV1, ENDOV, CYLD, LAMA5, PNP, HSF1, S100A1, PPAN, HNRNPDL, BMP8A, ERBIN, SERTM1, FBRS, MLF1, CDK5R2, PTPRQ, ZNF57, RHOB, ARHGAP39, HNF1A, COL1A2, KCNH8, TSEN34, CELF3, NFIL3, ATP4A, DNAJB1, THAP4, VEPH1, KLF6, GLRA1, PPM1N, CLK2, SELENOK, EPB41L1, DNAJA1, H1-2, EIF5, SRSF3, P2RX1, RBM10, CNGA3, HCN4, ABHD17A, TBL3, AMDHD1, CPB1, DKK3, TSHR, SHC2, SMARCE1, LRRTM2, NPIPB3, EVL, ARAP2, HBP1, CIC, CREBZF, RP2, APMAP, PRRC2A, COL4A2, MGAT3, PDGFRA, ATXN7L3, ARVCF, NELFB, SARDH, EMC10, ATAD3A, CHKA, TBPL1, KRT5, NR2F6, RCHY1, ZNF205, F8, WDR87, ODF2, PGAP6, CBARP, SMC4, LMNB2, AKAP8L, SLC6A8, EDN1, CSNK1G2, SLIT2, NOCT, KANK3, EVI5L, KCNQ3, VEGFA, TAOK2, MED16, CEP131, TMC4, ENTREP3, CNP, DLEC1, FGD1, SELENOO, FBXW12, ICAM5, VGLL3, PGAM5, SERPINB8, SAPCD2, AMDHD2, KDM4A, LGALSL, IFT27, ARHGEF1, TBC1D10B, CFAP210, RP1L1, SETD1B, AP1B1, RBM27, BTG2, NLGN2, RGS4, KCNK16, SCARF1, RASA4B, PACSIN3, TMED5, AQP12B, NCKAP5, C9orf43, SLC71A1, HILPDA, COL18A1, CDK17, CHP2, IL23A, ERBB4, HLA-DPB1, NUP210, DGKQ, CAMSAP3, AUH, SECISBP2, GAP43, ADGRL1, IFRD1, WEE1, DNM2, SYNE2, SCRT2, DPPA3, LRRC14, WNT11, NINL, KLF3, MNX1, TNFRSF10D, C3orf52, ZNF165, PCSK1N, ATF3, MTSS2, ZNF433, CLPS, MSI1, C19orf33, ARHGAP12, TCOF1, TAF9B, POLD1, CPA1, GRN, SULT1A1, CEP15, PIK3R1, BCL3, UCHL1, DACH2, BCAS2, ZNF512B, BCLAF1, LZTS1, IRF2BPL, ING3, RLF, CACNA1C, ZNF33B, NET1, POLR3A, SBNO2, TRA2B, LRCH4, CACTIN, CCDC78, PLEKHG5, INTS1, GYG1, PAIP2, CHST1, TRIB1, SOX12, FRMD4B, STXBP1, MLLT1, CENPT, ALDOA, TP53I11, SOX13, LATS2, CYP4X1, ADM, SETDB1, UPF1, HAVCR2, COL4A1, ATP6V0E2, RESF1, RIPK2, STARD3, KDM3A, NKX2-2, PM20D1, OVOL1, TMEM160, CELA2B, IGSF21, F2RL3, SNAPC4, ACKR3, ADAMTS16, PPP1R14B, EPHB6, GTPBP2, CRY1, FAM186B, ZNF66, ZNF497, RNF31, LFNG, PKN1, TMEM79, MED31, FBRSL1, PRR12, CLIP3, MUC2, COPS2, ARAP1, MYH11, SPRY4, GLMP, HS6ST3, EIF2AK3, EGR3, ANKZF1, DUS2, COL1A1, CLMP, NYAP1, MUC12, ATP2A3, ARHGAP33, ZNG1A, GDF9, AMPD2, CCDC198, PRKAR2B, SFRP1, CAMK2B, NYAP2, CBX6, SCTR, AFAP1L1, HOMER1, MROH6, CEP170B, PCDH9, RUNDC3A, FBXL19, UBC, SLC25A47, PLPPR2, SV2B, SH3RF2, GGA3, MALT1, FN3K, ELMO3, GREM2, KLF16, CLK3, STAM, IL20RA, RABGEF1, ZC3H12A, REXO4, PHYKPL, MCL1, MYLIP, TOE1, FBXO32, KIFC2, GAK, ASPNAT, DPP7, DHFR2, SYNGR1, YPEL5, MAFF, PPP1R35, ENOX1, RHOT2, CROCC2, TMEM94, PHRF1, FHIP2B, OLR1, PNPLA8, GPI, MLST8, YOD1, NCKIPSD, SOX18, STAG1, LRRC20, TRIM7, NKX3-1, ZNF625, MRI1, PCDH10, PDE6B, MROH1, SLC4A2, CHORDC1, MAD1L1, ARL4C, NR2C2, POMT1, CDK9, LRRC70, TSLIG3C, RNF123, LARP6, COL13A1, ZNF598, SZT2, ABCC8, ANGPTL1, CFAP157, EPS8L2, GJB3, ALOXE3, USF1, RPS27, SULT1A3, PNLIP, PIAS4, NECTIN4, DDR1, ZNF787, CHFR, GCGR, IER3IP1, DBP, SDK2, MAP2K7, OTUD5, ADAMTS5, LSMEM1, C11orf96, LRP3, COL6A2, PPP1R37, BHLHE41, TNFRSF18, TMEM134, CRIP2, PMAIP1, STK11IP, FTL, PFDN1, ALX4, GOLGA8R, SPCS2, GPAT3, A2M, TRAPPC14, STAG2, CCDC92, SYNC, CDHR1, ATF5, DGKD, RAB44, C1orf52, CCDC85B, NDUFS5, PACSIN2, PTCH2, SETX, DGAT1, DHX30, TIMP1, CYP3A4, SETD1A, ZBTB7B, PRR36, GARIN4, UBE2D1, IKZF5, RIPK4, UVSSA, RELL2, ADSS1, AMY2B, ZNF469, RAMP3, NCAPH2, SKP1, ZBTB4, FTCD, SPATA12, PPP1R15B, FBLN5, MIB2, DLGAP4, TBC1D16, SYNGAP1, CABIN1, COL5A1, N4BP3, GNMT, H2AJ, NDNF, ZNF444, ADI1, MAST3, CAMSAP2, REPIN1, MC1R, INTS11, PEX14, C1GALT1, PLAUR, STX10, MXD4, SREBF2, MAP1LC3B, P2RY11, NPY1R, DDIT3, MLXIPL, ZC3H11A, RHBDD3, TSPAN4, DBF4, RPL11, CORO7-PAM16, RNF187, DUSP10, UNKL, NFXL1, TAF4B, ODC1, MAN1A2, DPEP1, BRD4, SPTB, SRRM3, BCAR1, OSER1, TFPI2, UNC13A, EPHA2, RNF19A, TES, ZBTB47, CPA2, DUS3L, FGFR1OP2, SPRY2, NR2F1, RBM47, MARVELD3, DAXX, SMTN, FZD8, PTGR1, CD38, EFR3B, ADGRG1, TLE5, ZNF831, HRAS, FLII, C20orf96, DAPL1, CNKSR2, LRP2BP, IDUA, FOXK2, RXFP3, TTBK1, SMARCA4, CLASRP, TIPE3, ZNF300, PLA2G2C, CDK5RAP3, COG1, C6, PMM1, TECPR2, TUBB3, ESM1, PLK2, CCDC141, MS4A4E, CENPK, SCG2, SNRPA1, ATP13A1, ARID3A, CFAP46, RAI1, RAB24, WRNIP1, DSEL, MDC1, DOCK6, KCNK3, CADM4, MTFR2, IRX5, TMEM259, DIPK1B, CFL2, ANKRD24, SELENOP, CCN1, FMO5, NAT14, PEX5, NPDC1, IRAG2, OAZ1, ZNF384, C18orf32, COL6A3, TENT5B, ETS2, MICALL2, DIP2C, SYF2, ACTN1, PTPN23, SFI1, BMERB1, AXIN1, ZFPM1, ATP6V1F, TLL1, PTPRN, BORCS6, TNFRSF1A, XRCC1, B4GALNT4, PIK3R2, MRAP2, CSGALNACT2, CACNA1B, KCNE4, ADAMTS7, TTN, CLK1, ZFR2, NTRK2, FEM1C, KLF4, ZBED6, DNAJC25, NECTIN1, BICRA, CACNA1H, PGF, GRAMD1A, SIK1, FBLN1, LNX1, CIAO3, ADGRA1, GLE1, SIRPB1, CROCC, DENND1B, GLIS2, DCDC2B, ACAP3, DPYSL4, SLC4A3, PCBP3, CCDC183, E2F7, LAMTOR2, SLC35D3, IQSEC1, ARFGAP1, PMP22, PANK4, MAP3K21, FOSB, SERTAD2, SERPINI2, TRAF7, FBXL3, IL17RA, SHFL, SLC5A12, MGRN1, MAP3K10, UCN3, ADGRE5, SLC35D4, STX1A, HCN2, IRF3, BCL2L11, CCDC9, ZNF358, GDI1, PTPRE, SFTPA2, BTBD3, TOP1MT, CHCHD10, WDR47, TMEM250, ZNF282, PPY, SUN2, LRRK2, MARK4, KIF7, FER, UCHL3, CTBP1, TRAF2, APBA1, RPP25, USP53, CLCF1, OTUD4, TTYH3, LRWD1, ARFRP1, PRICKLE2, SNRPF, SYMPK, FBXL16, KLHL21, SLC25A1, HECTD3, DAND5, CSRNP1, SPATA31H1, PPP6R2, DLGAP3, FKBP15, FRMD6, HMG20B, PROSER2, ASB16, PPP1R15A, MIIP, KMT2B, SERPINI1, ETHE1, EHMT1, SGSM2, PPARA, OXLD1, ANXA1, STARD8, WRN, ZNF629, TANK, KRR1, HSPH1, CUEDC2, UAP1L1, WDR18, POLRMT, HSP90AB1, AP5Z1, PPP1R3F, ELOC, MAP3K11, PAQR3, TMEM72, CARM1, HLA-DPA1, NHERF1, LGSN, MASTL, WFS1, EGFL7, LARP7, BEX1, ABCA2, ZBED3, PPP2CA, WSCD1, AKT1, LCA5, AKT1S1, NCOR2, ARX, NR1D1, MAPK12, ZSCAN18, POLR3D, SCAMP4, IFI6, CTRB2, GPKOW, ZBTB43, FLYWCH2, UBXN6, PRPF3, DCAF13, CAPN15, LIG1, SHISAL2B, TIPARP, DAAM2, ACSM3, SLC25A10, MAPK6, VPS53, DUSP1, PRKD3, OTULIN, USP38, BCAM, PPFIA3, B3GNT5, LPCAT1, PPP1R1B, SNTG2, KLF10, GRAMD4, ZNF711, NEUROD1, LUC7L3, BAG3, MGAT4B, RAPGEF2, PLXNB2, FBXO33, DCAF15, STC2, MTERF4, LZTFL1, PHF1, OGFR, KRT23, CAMTA2, SPEG, PTK7, TICAM2, ZBTB10, BEND6, PRDM2, TMEM175, LZTS3, SLC20A1, MORN2, SPRYD3, TYW3, COX17, GCSAM, TUBG2, RGS2, APOL3, AKAP13, NPIPA3, SHTN1, GADD45B, TRIB3, ETFRF1, FBF1, SPSB2, CC2D1A, HBEGF, NDUFA3, NFIC, DNMBP, ACAD8, EPS15L1, EIF2B5, MAPT, MAP3K8, RXRB, POLR3E, SBF1, SHKBP1, HID1, RRP7A, FGFR2, KBTBD8, KIRREL3, RNF40, PLIN4, FADS3, SLC1A2, RBM24, SECISBP2L, TNPO2, TMEM54, DPF2, TIGD5, DCTN3, PLEKHF1, LCN12, E4F1, UTRN, GLIPR1, FAM20C, POLG, ARFGAP2, MOSPD3, ZGPAT, H3-3B, ATN1, DCXR, CIT, KLHL15, COL9A2, MUC20, TCEA2, ASIC3, GIGYF1, DUSP15, PLA2G1B, ARL5B, LRSAM1, PPP6R1, JAG1, SCAF1, ADGRG6, ATP6V1B1, LOXL2, FLOT1, DYNLT3, FARSA, GUCY1A2, LMTK3, AGR2, LARGE2, IRF2BP1, ATXN2L, SERPINA1, RAPGEFL1, ELK3, COASY, XAB2, ABCA7, TUBB6, EZH2, ABCB8, MED12, BBLN, SYT1, CELSR3, ENTPD7, PTBP1, PRRT2, F2RL1, SCG3, HOMER3, KDM8, ADAMTS2, PRR4, NR4A2, HDAC10, TRPM4, KRI1, RBM38, TENT5A, NFATC1, REEP4, MLXIP, TLE3, TTC7B, G6PD, KCNH2, MORC3, PROB1, TSEN54, SYNCRIP, TEX14, MAPK8IP2, TMEM184B, SWSAP1, LYVE1, KLF2, STK17B, FBXO3, JUN, NICOL1, RBPJL, HIC1, CYP2D6, SAP18, H2AC11, MUC3A, DIRAS1, KIAA0930, SERF1A, AMY2A, SEPTIN4, IL18BP, MYH14, SIRT6, SLC26A8, TSPAN12, SST, DMTN, BOLA2-SMG1P6, FOXN2, CDC14A, SHANK3, EAF1, CFD, COX5B, AKAIN1, PSD, SMUG1, ANGPTL3, CHERP, PHLDB3, PALMD, CD5, KDM4B, KMT2D, SGSM3, ARRDC3, EPHB3, CNTROB, LMTK1, FASN, CDC34, EBF4, PIM1, RNF39
Column: ao4c10637_si_001.xlsx-Table_S1-Unnamed_1

Genes (138): TMT1A, TMUB1, APLP2, DOCK7, SLC39A9, STX16, XPC, GNS, POLR2G, OLFM1, NUP43, GUCY1B1, EPDR1, PTPMT1, CALU, GNPAT, LSR, PRPS2, MLKL, GHDC, PPP2R5C, SERPINE1, PAPSS2, ARID1A, HDDC3, PKP2, MIX23, SIGMAR1, CTDSPL2, MRTFB, MICAL1, RRP8, MIPEP, SLC16A7, H1-5, FBXW5, MYO5B, AUP1, BBS4, METTL13, NRDC, DHODH, GLRX, PPP2R5A, BOLA2B, SCFD2, CD74, PDIA2, LRRC20, HSD17B7, TAP1, BNIP1, WDR77, YTHDF3, RAP1GAP, PARP12, GCNT1, ADA, CPSF3, RAB29, POMP, NCAM1, RWDD4, SPECC1L, AFTPH, TMEM65, IDNK, ZC3H11A, CDYL, SPINK1, SBF2, MAST4, LRSAM1, AP5Z1, NDUFAF1, GABARAPL2, AFAP1L2, PTMA, WDR26, CHD2, ZNF462, RBM22, PSME3IP1, MAIP1, LMF1, PARN, F5, GGH, RFK, MTUS2, CNRIP1, C11orf68, MLX, LTN1, DAGLB, SNTB2, CBFB, MRPL23, RSRC2, PHYHIPL, STAU2, RABGGTB, LMNB1, UIMC1, CDK9, GCLM, GSTM3, PIGB, ZMIZ1, NR2C2AP, DGLUCY, ECHDC1, ATF3, ENG, SBDS, GALK2, NDRG2, MROH1, KRT1, MPDZ, IVD, APP, CYP4X1, ACADM, KIFAP3, WDR48, NQO1, ANXA4, TMPO, FAF2, SAMHD1, NIP7, ELOC, MRPS6, METTL16, DNAJC12, NIFK, ST8SIA3
Column: ao4c10637_si_001.xlsx-Table_S3-Unnamed_1

Paper: PMC12268419
